Paper: PMC5540511
Source: Rummagene, which extracts columns of genes from supplementary tables. Genes are given as human symbols even where the study used another organism, and not in the table's order.

Column: 13148_2017_376_MOESM2_ESM.xlsx-Sheet1-Unnamed_4
Caption: differentially methylated compared to exposed samples with ADHD in both the sporadic (n = **2**)  Significantly methylated CpGs between long-term exposed samples with ADHD and sporadically exposed samples with ADHD. (XLSX 585 kb)
Genes (773): GPRC5B, ARHGAP27, BRAT1, AQP11, DCBLD2, SART1, NEURL3, PPP1R14A, C14orf39, PIK3CD, ASPNAT, PLXNA2, LDB1, SPEN, LMF1, FOXK1, ARHGEF10, PRR15L, MAML2, FZR1, MRPS24, UTRN, XPO6, INTS11, DDX51, MFSD6, KRT86, LRP1, DNAJC27, CCN2, VAC14, FMN2, GAK, EEFSEC, BMPR1A, KATNB1, KCNT1, TEAD3, DLL1, CCDC61, SRRM4, TMEM53, CACNG8, COL18A1, KIF5C, SEMA4C, ULK4, PLEKHM2, RAX2, MYT1L, ZDHHC6, PTPN23, TRAPPC12, SLC4A11, RAC3, PLEKHG4B, CRYL1, SIRT6, TMTC1, NBPF3, OR8S1, TGIF2, ABHD5, PRRC2A, BOD1L1, TNFRSF13B, ALDH9A1, NEBL, PI4KA, HHIPL1, RAB5B, PPP2R5A, TBC1D24, SCO1, PHYH, TKFC, PTDSS2, DNAJB6, FICD, GABRG3, HIPK4, MIGA1, STK25, WWOX, ZNF518B, MTCH1, ANKRD26, BHLHE40, FARSA, OR12D2, GDPD5, ZNF48, LMF2, IGFBP5, IKBKB, HSF1, ARHGAP45, TM9SF2, CHRM4, PSD2, NADK, FBRSL1, CDH4, PHLDA3, SPTBN4, MROH6, BCL6B, IDNK, SLC39A9, TMCC2, REEP5, HRH1, CD4, FAM3D, ALYREF, TAOK3, LPCAT1, CFAP74, ADAMTS16, BNIP3L, KCNK1, NMNAT2, MAPK12, LDLRAP1, CHD6, ARPP19, GPC6, FRMD5, KCNN2, JAZF1, UBAC1, FFAR1, ESRRG, PHRF1, TBX19, OTULINL, HSPG2, HMG20B, KIAA0753, VPS52, ZSWIM4, LOXHD1, OVOL1, FAF1, CPLX2, ATP4A, MMP13, BAHCC1, TSPAN32, MTHFD1L, SH3TC2, NAB2, ENOX1, SGCZ, TRAP1, FBXO6, ZBED3, TIFA, CPEB3, TRIM66, PEA15, MT2A, MRPL23, ZBTB45, HMBS, TMEM150C, EFEMP2, RASAL3, NOTCH4, EPC2, MRPS31, ZFR2, TEPSIN, ARID5A, MEX3B, TFF3, CDC123, BAZ1B, STAMBPL1, CBR4, AIP, EEF2, NDUFS6, ZDHHC22, BTD, SLC17A1, TAF4, PPP1R2B, EXD3, TUBA8, EBF3, POLR2H, GHR, NUP85, MIMS2, RPL3L, PIK3CB, DPF3, ADARB2, HNF1A, SLX4, PYGB, ZC3H3, RBFOX3, ANKRD11, AKR1D1, ZC3H18, NELFA, KIF26B, ELOF1, EHBP1L1, FBXL22, GNMT, CLYBL, BCL6, ATG4D, ENTREP2, FEZF2, ARID3A, LSM2, PDK2, KIF26A, GRID2, UBA2, CILP2, LMBRD1, ARL3, VSNL1, REXO1, C8orf76, COL22A1, TBCD, BLM, PLXNB2, BST2, HJURP, TMEM141, TXK, TAL2, OAS3, COL1A2, METRNL, PLS1, ZNF311, MELTF, GLI3, TMEM168, DTX1, SERTAD2, SLC40A1, GAS7, HLA-DPB1, DCPS, NXN, SP9, COL7A1, PRXL2B, SCAF11, ARMH1, ZFYVE28, ZNF697, CDH22, ADGRA1, DHX33, POLN, XAB2, CNTNAP1, FAM124A, UNKL, TECPR1, NUDT18, PRRC2B, PSMD11, HP1BP3, NOTCH3, MAP1S, PELI2, HSD17B8, HSD17B12, KAT6B, DEAF1, C1orf87, CSNK1G2, MPZ, CHMP4A, ARHGEF10L, CDKAL1, REST, PRKCA, RYR2, RNF168, HIVEP1, PRR35, PROZ, C1orf21, TAL1, ERI3, CYP26B1, KCNE3, PLXDC2, RBM5, DCLK1, POLR2G, BRAF, KAZALD1, CYP27A1, DHRS13, SELENOW, REEP2, PPP1R27, CCNL1, DUSP18, OR7A10, SYCP2L, ZNF790, IGF2R, SBSPON, STMN3, SYT5, DNAJC8, SEC23A, SPG7, ILF2, PXDN, NTHL1, PKN1, ATAD2, MED12L, SAMD5, MTHFD1, CBFA2T3, SCRT1, WNK2, SETD1B, ZNF317, HSPA1L, POU3F1, CIC, SFRP2, DNAAF5, DRC11, ARL15, LMAN2, SYNGAP1, RTBDN, LRRC47, CCDC137, SLC47A1, UBR2, KIF1B, ICAM1, PRR12, CCDC141, SRCAP, CNOT2, CFAP299, MST1R, SDR9C7, HOXB13, EYS, RINL, EGFL8, SH3BP5L, FBXL7, VTCN1, MIEF1, CYTH3, PANK4, TAS1R3, GNA12, SAAL1, PALD1, SLIT3, ATP1A4, ELFN2, CHST11, MARVELD3, MKX, WDR37, SFSWAP, RHEB, CIT, TULP2, TUBGCP2, SYT7, AP2A2, WDR5, LTBP1, EIPR1, MYO10, ALDH3B1, LPP, DPP9, ERCC4, HACD3, AQP8, CDH15, ATG9B, ZNF396, SFMBT2, PPP1R14C, SP100, PLSCR1, LY96, PDIA6, MUC2, SDHB, CMIP, CLDND2, NPEPPS, MRTFB, KNDC1, QTGAL, PSMA1, ZNF710, ORC2, C2orf81, THEM5, AXIN2, PGS1, CHURC1, TGFBI, ABCF3, CHCHD5, P4HB, ZSCAN25, DESI2, CABCOCO1, ACKR3, INPP5A, EXOC3L2, FMO2, CBX6, BRSK2, ADPRHL1, ERGIC1, HES1, PPM1J, FBXL18, IFT140, DNAI3, PM20D1, NPLOC4, MIPEP, DCAF5, METTL16, SLC7A5, TMEM126B, USP49, GRAMD4, SNTG2, GALNTL6, YTHDF3, EIF2S2, NEGR1, PPP1R13B, ABCA13, MAP1B, ELF5, GMEB2, MLLT1, PIK3R2, CSMD1, RCBTB1, ST14, RPH3AL, LRRN4CL, MTMR12, ATP13A1, ZFTRAF1, MOGAT2, LZTS2, GDF10, LRPAP1, SLC35F2, QTRT1, SPOCD1, SPON1, DNAJC5, OPLAH, NMUR1, FN3KRP, MYO16, FAAP20, IRS2, DNAJC19, CAMTA1, RNF207, KATNIP, ABHD16A, MACROD1, SLC44A4, AIG1, TRIM27, SS18L1, ZNF33B, EMSY, STK11, PAX9, PPP1R1C, HS6ST3, B3GALT4, SYNE3, HS3ST3B1, SUMO3, SH2B3, PCNP, ADCY7, PSCA, NEUROG1, TMEM242, RPRD2, TMEM161A, POC1B, SCUBE1, SMAP2, RNF17, CCDC88B, GLI2, EPS8L2, TSNARE1, KIFC1, ZNF236, TBR1, SERF2, FBN1, EPHB4, S100A11, FRMD4B, NKD1, ZC3H11A, CARM1, ITGAE, UNC5CL, LPIN1, EHD4, ZNF629, OTUD6B, EIF5B, ARHGAP23, MED4, THAP3, MRPL45, CRAMP1, AMFR, SLC45A4, IL20RA, SACK1H, TEKT5, SEC61A1, OR2L13, MUC6, ZCCHC24, VOPP1, RORC, RNF220, KCNK3, ZNF646, SHFL, PANX1, TMEM182, PI4K2B, LRRC73, BAIAP2L2, MYO15B, TCF7L1, SDF2L1, ZFYVE21, CCDC88C, PYY, ARL10, NRL, ANXA5, GSX2, RASA3, TATDN2, FOXG1, TMEM88, TBC1D16, GRTP1, DONSON, TNXB, TP53BP1, MBL2, AK8, MAML3, EN1, CDCP2, NPHP4, TNFRSF17, COL9A3, MYO15A, SNTB1, SLC5A2, NUDCD3, TIE1, NFE2L3, ZNF684, CCDC97, EEF2K, TRERF1, OR2V2, NFIX, RAB3A, TMEM63B, MSI2, TAC3, FOXJ3, TK2, EPAS1, EFNA5, HERC1, TMEM181, NSF, CACNA1B, STK32C, CCNP, SP7, PHOX2A, ADAP1, TRAPPC3, APOC3, SSBP2, FOXK2, MRPL15, ZCCHC14, SLC9A5, SLC18A2, CUL2, TOMM20, TUB, TMEM145, COIL, HOXC9, SIRT7, MON1B, FAM228A, ADA, KIFBP, JARID2, C12orf76, HIGD1C, JAKMIP3, PRRT1, SLC7A7, PCNX3, RASL10B, SLIT1, ELAVL1, TGFBR3, DIP2C, PLA2G4D, CNOT3, RNF175, TRIM26, CCDC63, SLC12A7, SBF1, SETD1A, MISP, YES1, SCP2D1, AVP, DUSP1, CBX4, GRB10, CCNI2, CACNG4, RNF126, APBA1, SORCS2, C3orf70, MRS2, SGK2, DEFA4, NR1H2, RECQL4, ADGRA3, BICRA, UCKL1, TFAP4, STARD10, ZNF551, AEBP1, TOP1MT, CFAP251, TCAP, TSHZ1, RNPEPL1, RP1L1, BCAR3, KDM4B, ZIC5, MTA1, CRYBA4, CPNE8, ZKSCAN7, GET4, MLC1, SPPL3, ANKFY1, STPG2, PRXL2A, NPAS4, KRCC1, CCDC117, SH3BP2, GARNL3, MRPS28, DPAGT1, CYFIP1, GNGT1, PRLH, RPP21, CDON, TOM1L1, GALK1, KCNJ8, PHF20, NINJ2, SIK3, GXYLT2, RAB15, ESCO2, MRPS18B, EDAR, HSD17B4, ADGRD1, CELSR3, ZNF318, KLF13, EBF1, CELF1, KIAA1549L, DOT1L, AHNAK, LRIG2, HIP1, COL23A1, NAP1L4, ZNF25, CEP104, HCN1, XXYLT1, SF3A2, HERC2, CRTAC1, BBS10, TAF1L, TMEM185B, SKAP2, BPIFB4, TCF25, FRMD4A, VARS1, OR51I2, NHLRC4, HDAC4, PAXX, BRD1, MEF2D, CMTM8, DPM2, KEL, UBXN4, STK10, PIEZO1, SALL4, NCR3LG1, GPR160, SKIC2, RABGEF1, NACC2

Column: 13148_2017_376_MOESM3_ESM.xlsx-Sheet1-Unnamed_4
Caption: ADHD in both the sporadic (n = 2089 CpGs, mean = 0.025, range = −0.1**3**)  Significantly methylated CpGs between long-term exposed samples with ADHD and unexposed samples with ADHD. (XLSX 101 kb)
Genes (82): ADGRD1, TBC1D16, SEMA4C, GNMT, PHOX2A, REXO1, GARNL3, RABGEF1, ACER1, DCAF5, ZNF236, RIMBP2, DNAJC11, TRIM68, PSMD11, BMERB1, RYR3, TRIM66, RAI1, B3GALT4, CPEB3, TM4SF19, PRRC2A, HDAC4, BUD31, CAPN1, BRD3, ZSCAN25, SCRT1, TSNARE1, HSPG2, SLC17A1, WWOX, TCAP, CARS2, PHYH, SETD1A, EPC2, ZNF317, KIAA1614, MEGF11, AP2A2, GAK, VPS52, SEC23A, DEAF1, FZD7, ZNF646, LPCAT1, CCDC88C, MYO1G, SCUBE1, APOC3, KCNE3, VOPP1, REST, FAM3D, PRR15L, SAFB, GALNTL6, SLC12A7, RPH3AL, C1orf21, ALKBH1, KCNJ8, F13B, LRRC73, SCAF11, CNTNAP1, SF3A2, KLF11, DHX33, HMBS, IMPDH2, WBP4, JARID2, MUC2, DOT1L, COIL, XAB2, RASA3, GIGYF1

Column: 13148_2017_376_MOESM1_ESM.xlsx-Sheet1-Unnamed_4
Caption: control group after FDR correction in a large number of CpG sites (n = 62**1**)  Significantly methylated CpGs between long-term exposed samples with ADHD and controls. (XLSX 1646 kb)
Genes (2021): COQ3, TRIP10, NKD1, ARMH1, DPYS, NRG1, TMC8, DUS1L, PRR15L, PPP1R1C, PRKCG, DNAJB6, TRIM59, BRD1, CCDC127, FUT4, SAMD5, TUBGCP2, CLN8, CLIP3, NOS1, AKR1D1, GUCA1A, BCL6, MYOZ2, CNN1, CIMIP2A, ING5, POC1B, RAB6B, COL8A2, TXNIP, ILDR2, EGR1, TSHZ1, ZNF764, AMBP, AIP, TFAP2B, SLC6A9, TMEM266, RORA, GBF1, PROSER2, SORD, SNED1, MBLAC1, ANKRD7, RNF168, EPS8L2, SLC1A2, MAP6D1, MFSD6, TNXB, SS18L1, WIPF3, RAD21L1, PECAM1, SMYD2, RHBDL3, TRIO, PLA2G2E, ALYREF, PROCR, B4GALT5, MRGPRE, ARHGAP31, NUP35, SUSD6, IL26, ITPKA, CACNA1B, AREL1, TSPAN5, SEC14L5, KBTBD7, LRPPRC, B3GALT4, HP1BP3, CARM1, ZNF410, IGHMBP2, SGSH, LRRC4B, UQCRC2, PSCA, RXRA, PARP16, VENTX, CEP128, GPR153, SMAD4, ZCCHC14, THBS2, CACNG2, SUPT4H1, CUL2, SLC9A2, MARS2, NDST2, IQSEC1, CACNA2D1, LMF1, PBX4, C3orf52, C8orf76, MELTF, KLHDC4, BRAT1, FGF9, MAP2K2, USP49, SYNJ2, SLC43A1, XKR6, DNAI2, PMS2, ZNF324, MGMT, CRISPLD2, COL17A1, HOXB3, RFX8, UPF1, RPA1, PDIA6, SPMIP10, DDX21, ALG14, SLIT3, WWOX, IDNK, RASGEF1C, CXXC5, TMEM18, ZZEF1, TBR1, RTKN2, PALD1, RNPEPL1, LRP10, RPA2, NGF, HLA-G, RASL10B, MUC6, CYP27C1, APOM, SH3BP2, PHLDA1, CIMAP1C, PLXDC2, RBM42, CLDN6, SETD1B, SNX22, BAHCC1, WFDC1, SMYD5, ADAM32, PDE1C, PDZRN3, SIRT1, ZNF559, GALNT10, GRM6, GCLC, RBM8A, CNOT10, TANGO2, METRNL, SALL3, CFAP410, MLLT1, TGIF2, ARL4D, HSD17B4, KSR1, ZNF148, SOX9, ADAP1, LRRC47, FAM110B, OTULINL, TKFC, CEP350, EPHX1, OR8S1, TMEM233, SLC20A2, SLX9, GIGYF1, SLC1A7, SAFB, C6orf163, STK17B, PLS1, ANO8, CCNI2, SENP3, TNFRSF17, ARHGAP27, SNX8, LTF, FLOT1, PRAG1, GNL1, SYT7, GALNT2, GATA4, ZNF646, TCF7L1, IGFBP5, TELO2, RMDN1, CCM2L, EFEMP2, SMAD7, INPP5A, CYP2W1, STK11IP, FHDC1, ZNF836, NAALADL1, PI4K2B, JADE2, CMTM8, PITPNA, ZNF790, KIF22, SLC10A4, COL22A1, NUP153, MLYCD, C1QTNF2, SBK1, IHH, SCCPDH, ZNF442, DTX1, MRPL45, CHTF18, VWA8, ADAMTS7, C10orf90, SBK2, ARHGDIA, LGI4, IL17F, PRRC2A, DIP2C, SERPINB5, UNC119B, TMTC1, CRIP2, CRLF1, JAK3, CHST15, YTHDF3, STK25, CST3, FCER2, TMEM132B, ADA, ERICH1, CEP85, SLIT1, RABGAP1, BUD31, CA8, KIAA1549L, NUMA1, ANO1, TMEM145, USP42, ZNF670, WAPL, CLEC18C, LANCL2, PGLYRP4, COL24A1, KCTD6, TYRO3, NADK, TMCC2, FRAT1, TMEM131, PLCB3, USP7, PPP6R1, KCNN2, STK17A, QTGAL, SLC27A4, TENT5B, NOS3, COA1, NOTUM, KLHL17, NXPH4, LRP1B, TFR2, AP2A2, HJURP, FDX2, CRTAC1, ARHGEF10L, NAALADL2, MEAK7, NEUROG1, PRDM11, SCAF8, SLC49A3, EP400, TNFRSF1A, GRIK4, ATF6, SLC35F6, MALSU1, MED4, SPAG5, DCUN1D2, FOXK1, ST3GAL2, LIN9, TMEM62, SLC7A7, GARNL3, ZBED4, PTPRG, DLL1, SLC25A46, CSMD1, CNTNAP1, DDX10, CAPN1, TMEM161A, RHOD, CBX6, SCHIP1, ULK4, SIDT2, ANKRD26, PDCD1, INTS1, CBX8, LRRC37B, NUTF2, MLLT6, TRAPPC12, PGK2, TFF1, LEMD1, MTHFD1, HOXD13, ALOX12, ZNF875, OLIG3, SCUBE1, FSTL4, MIER2, HIGD1C, PRKAG2, IGFLR1, SIT1, SLC7A5, PGS1, LAMP1, SHB, NCAPD2, TTYH3, MAP3K10, CPSF6, CFAP74, MEX3B, RPL3L, DPCD, PIK3CA, SH3RF3, PTOV1, ZNF513, B4GALNT3, ZNF33B, MAGI2, TNS1, SELENOW, ZGLP1, CDK3, HCFC2, ENOX1, NELFA, UBASH3B, NID2, PCMTD1, CACNG3, HACD3, PRKCH, ZBTB7B, MYADM, VHLL, RTBDN, CUL5, PPRC1, NDUFA10, NIPAL3, SPATA21, ESRRG, UTP11, TENT4A, PLEKHM2, BRD2, PLK5, STX7, ZNF469, TMEM229B, EPHB1, PRAM1, TNKS2, MAP2K1, SPEG, LDHB, SDHAF2, RING1, ZNF132, TMEM9, CRTAP, EPOP, DOT1L, FMO4, ASAP1, KBTBD8, IFNAR1, ZUP1, CA4, POLE, ECH1, HMG20A, FIS1, ZBTB46, MEGF9, PKN1, RINL, EID2, CCR1, ADCY1, SNTB1, COL18A1, GNMT, PAFAH1B2, GPX6, MTHFD1L, KIF21B, POMGNT2, NXPH1, R3HDM1, PLA2G15, PPTC7, ATP1B3, DUSP29, DESI2, SYNGR2, PHOX2A, HBZ, KATNAL2, CDH22, DEFA4, BRD3, ARVCF, TUBGCP3, S100A16, CALY, STMP1, ZNF490, TTC7A, FIGLA, TTC19, FURIN, PRRG2, USP47, HNF1A, MUC2, LETM1, DCPS, GLIS2, PRR5-ARHGAP8, HSD17B12, FKBP4, CDC42BPB, FITM1, ZBTB7A, CREB3L1, TTL, UCHL1, BCL3, PIK3CB, SMAP2, RNF17, SBF1, MTA1, MYH10, IRX4, WDR5, RYR3, TLCD3A, GPR160, KCNK1, RAB11B, FAM184A, KIF26A, RBFOX3, ITGAE, HECTD4, ZNF628, VSNL1, NTHL1, SPAG7, FOXN3, SFMBT2, PITRM1, ABHD17C, OSBP2, XAB2, DNAJC27, SLC6A19, ADGRA1, KLHDC3, CCNB2, FEZF2, ZNF317, CD4, TP53INP2, MVD, MRPS28, RBM44, TMEM52, CNTNAP5, MYH7, CTBS, NAALAD2, ZNF710, SACK1H, IL17D, CLCN6, TONSL, PLXNB2, NAA25, TECR, LRRN4CL, OR5V1, ZSCAN25, SOX17, YKT6, FAM124A, RGS6, VANGL2, ZNF783, EBF3, ZMYND19, ENTPD5, DCP1B, TRIM56, TLN2, SFXN5, ZNF684, HS1BP3, H3C11, NMUR1, SF3A2, PHF23, NINJ2, SNIP1, SLC2A3, PRIM2, ASB18, GPATCH8, LMOD1, TMEM141, RNF166, KMT2A, PRR12, SDF2L1, SYT5, FLII, SLC4A2, TAOK2, FANCC, IRF2BP1, SPAG16, ADAM17, VRK1, NXN, MAP7D1, RTN4RL2, TERB1, B4GALT2, DNAJC8, FARP2, DIRAS3, ACTN4, OR11L1, ZBTB17, PLIN5, DENND4B, KIF26B, WDR38, SP9, ACTL8, WWC2, CALR, TIE1, TNFRSF1B, KIAA0930, GJB2, MBD3, NAPRT, ATP5PO, EEF2K, ADORA2B, ETS2, IL20RA, FAM181B, PRKCA, CDC123, REEP5, MRPL15, PHF13, VEGFC, PSMD1, TMEM181, CFAP299, GIMAP8, SETD1A, MYT1L, LAP3, NFIX, TECPR1, ADAMTS16, TMEM242, VOPP1, DVL1, CELSR1, PCCB, ZDHHC22, DNAH5, HACL2, ZBED3, TUFM, TUBB3, CACHD1, ZNF699, ARIH1, DUSP14, DRAM1, COLGALT1, IBA57, PSMA1, LGALS7, NDUFS4, NSMCE1, ZSWIM6, CARS2, SLC44A4, ZFYVE21, RHOG, EPOR, MAML3, KIFBP, CAVIN2, MCPH1, SCARB2, RNF125, ANXA5, HGFAC, CCR7, LGALS1, KCNV2, PCGF3, CYP26B1, NT5M, ZBTB9, SLC5A2, GCC1, GMCL2, SLC35F3, CNOT3, GNE, RDH11, ZNRF3, N4BP1, GALNT5, EFCAB11, PIK3CD, ADPRHL1, KLKB1, ITGA11, FAM174B, PRSS27, ZNF114, STARD9, RRAGD, CCDC27, CBX7, TNFAIP3, TMEM88, RHBDF1, ZNF25, CDHR1, LMNB2, PANX1, ANO7, C1orf159, DSG2, PRPF8, PRDM8, WBP1, TTC7B, TSKS, EGR4, CACNA2D4, KHDRBS1, GATD1, UCKL1, QTMAN, SYCP2L, MAPK12, TSPYL4, SLC17A6, DVL2, COL7A1, BPIFB4, TRIM66, SAYSD1, SSU72, VWA7, COL9A3, RNGTT, TUBB, TBX21, TNFRSF9, FAM131C, RECQL5, GMFB, RPL18, CCDC183, CSTB, KLHL18, NALF1, IKZF1, CHCHD5, SEMA6B, DPY19L1, CETP, NFATC2IP, FBLN5, CA14, PCNX3, DEAF1, GRTP1, ELF5, ZFR2, ATF7IP, GATB, EFNA5, SOCS1, KLRD1, FCGBP, TOMM7, SLC25A22, EEF2, BEST4, PTPN23, LRRC66, ARHGAP22, RLBP1, EHBP1L1, EPHB4, GLI3, NUP133, CCDC137, HAUS3, TSPAN32, BCL7B, FGF22, CLK2, ZNF732, LSAMP, SAPCD1, ATG2B, CABLES2, PTPN21, SGK2, TP53BP1, TENM4, NUCLEOLIN, LRRC73, CLIC1, F13B, SCNN1B, SLC25A18, HOXC9, HOXC4, CHAF1B, TMED9, MEGF6, IER3, JSRP1, ASAH2B, ZDHHC2, SECTM1, FN3KRP, NOA1, RAC3, SLC20A1, TOP6BL, TMEM179B, PMVK, TMEM182, ZMPSTE24, NPAP1, METTL22, DHCR24, DDX51, KCNJ8, NAXD, DDRGK1, CFAP300, SUSD1, TRIM27, USP35, TMEM168, TMEM126B, ESRRB, PTTG1, BRD7, CIT, RECQL4, ARPC1B, PTPN14, PCYT1A, COL4A2, DPP7, ALOX5, TET3, FSTL1, FASN, SH3TC1, SOAT2, TRPM2, LZTR1, ARHGAP45, CLEC16A, CHURC1, VPS37C, CHCHD1, DNALI1, REST, LHX5, RYR2, TRPS1, TBC1D16, S100A6, CBS, NFE2L1, RIN1, ZNF543, ROGDI, TAF13, EIF5B, BAZ1B, HDGFL1, ADNP2, DNAI3, KAZALD1, GRK2, SNX13, KRTAP4-4, ZSWIM4, LYRM9, REEP2, OTUD6B, MAN2C1, LMAN2, UBE2O, PARP1, EPHA2, STARD6, SFRP2, JARID2, BTBD19, TMEM163, UBE3C, C9orf40, DESI1, AFG2A, GPRC5B, CCND1, PBX1, TRIR, NOP16, ANKRD29, GNB2, CTCF, CENPH, SS18L2, BICRAL, TIMM22, FOXC2, RHOF, OSBPL1A, BAIAP3, AHSG, SNX27, BTD, CHRM4, MCM2, EFNA3, RTRAF, AK7, DPF3, IRS2, KSR2, CATSPER4, COIL, CSNK1G2, TET1, ATP13A1, PDCD2L, PRPF19, CXCL1, UBE2J1, TNP1, PNPLA2, SORCS2, PM20D2, EFCC1, SSMEM1, PKNOX2, TIMELESS, C2orf81, RNF207, UNC5A, GREB1, FREY1, SRCAP, XRCC5, MDGA1, MISP, SASS6, TRIM15, PALM3, ISL1, POLN, RALGDS, P4HB, LRRC4C, PLCL1, APPL1, CDH23, FSD1, TXNRD2, ALPP, MBD6, FIRRM, ABHD15, SH3PXD2B, ZKSCAN7, JPH3, TRMO, FMN2, MKX, IL4R, MAN2A2, ALOX12B, RABGEF1, LRPAP1, S100P, ELAVL1, ZC3H12A, ZNF432, C8orf58, TMEM53, HIC1, MEST, CORO1A, SNX32, PEA15, ARL10, RND1, DDX6, SPTLC2, CRIP1, CERS6, PYY, COX8A, FBXL12, UHRF2, OGFR, CYCS, ERICH3, NDST1, ICAM1, EIF3J, SH3TC2, NEGR1, ISG20L2, MTMR4, AJUBA, BTNL2, HEXD, TAF4, LMTK2, SP7, LGI2, SLX4, RASA3, CMPK2, OR52B2, PPP1R2B, GRID2, SKI, USE1, SEC23A, DENND3, PRKCQ, ALKBH1, TRPV3, MAPK11, KIAA1614, WASF2, MIMS2, ZBTB45, ZNF629, TBX15, PINK1, SERGEF, SLC9D1, ARID3A, IFIH1, SGSM3, ZNF142, NELFE, RNF145, ZBTB41, HMBS, MRTFB, GXYLT2, PROKR1, RGS14, BRD4, TRIM65, VARS1, PPM1F, PHLDA3, ARID3B, SGCZ, ARL15, HFM1, BMERB1, PCSK2, KRTAP4-11, INTS15, APBA1, EN1, DCTN6, MRS2, COX19, DAAM1, CNDP2, PRR35, ATP4A, PLAC8L1, SEMA4C, MT2A, ACTG1, PPP1R27, SPDEF, MRPL23, ZDHHC5, CLDN14, EIF2S2, CCDC167, CCDC3, BRSK2, NOC2L, HIPK4, EPAS1, MST1R, CSNK2B, BAIAP2L1, OPTC, PSMD8, AGMO, EPRS1, CDC34, ADAMTS8, LZTFL1, TMBIM4, ANKFY1, CARMIL2, FAM3D, RYBP, POP7, RBP3, RPH3AL, PLK4, GET4, NOPCHAP1, RHPN1, CREG2, LCTL, ZNF496, EPB41L4A, ABHD16A, TMEM91, DHX8, PPID, SART1, CAMTA1, MEGF11, PATJ, UBXN4, HDAC4, GCNT4, CCDC24, TUSC2, TNFRSF21, CLEC4D, DNAAF5, LENEP, RP9, TOMM40L, CHST11, IER5L, SH3BP5L, POLR2J, C14orf39, MCAM, SPG7, SEC63, NPL, DYRK1A, RBM14, TXNDC15, FFAR1, CTNNAL1, BOP1, ZCCHC10, TEKT5, NOTCH1, MBOAT2, KDM6B, CNTN4, CLPTM1L, ALKAL2, GOLGA3, NGFR, HRK, DUSP1, HS3ST3B1, CDK9, TMEM240, GCNT2, MCM5, LRIG2, NUDCD3, PCOLCE, OTULIN, PELI2, TEX30, PRODH, CLASP2, AHDC1, MLXIP, RPSA2, UBALD1, CCDC88C, KLHL21, AQP11, SLC38A8, SLC25A24, SPIB, CAVIN1, FRMD4A, PHRF1, RTN4RL1, EVPL, STOML2, TNIP1, GLI2, CBX4, LMF2, HSCB, RFX4, WWP2, TATDN2, GATAD2A, GP9, EYS, SELENOT, CDC26, ZFPM2, BTBD2, RAB2A, ZFP82, CCDC154, NTF3, NPHP4, GCAT, FADS2, NDFIP1, THUMPD1, SFT2D3, NPEPPS, KRTAP5-11, SP100, NUP210, IGF2R, KCNE3, HSF1, GET1, SLC45A4, MYCBPAP, ADGRB2, MYL2, ELFN2, FANCF, ITGA2B, AARS1, DNAJC5, MYO15A, WIZ, C15orf61, RB1, MYO1G, EPS8, GFOD1, LDB1, DCHS1, CYP2E1, NR4A2, FDX1, KEL, MMAA, MRPS10, ASB2, RNF215, TCAP, CYRIB, CYP3A5, WDR20, MUC21, NEUROG2, PHACTR1, GGA2, ACAD8, POFUT4, IL2RA, EMILIN2, TYK2, TRAPPC3, SPRED1, ZNF845, MOSPD3, NHSL1, CNN3, LPIN1, E4F1, PRTN3, TSNARE1, SLC25A20, APCDD1, YEATS2, NSF, SAC3D1, ZFPM1, MTCH1, COL1A1, IRF3, TNFRSF4, SLC25A47, STAMBPL1, GTF3C6, KLHL35, LRRC37A3, SLC25A10, HS3ST6, PFKP, ARMC3, HIP1R, ZNF582, UCN3, SIGLEC1, SLC12A7, ZNF48, DAPK3, SLC36A1, UBAC1, SUMO3, PPP4C, RUFY1, IMPDH2, COL26A1, DMRTB1, PDE7A, R3HCC1, PTH1R, SLC25A37, HDGF, SPTBN2, PSD3, FBXL22, KIF7, POLR3E, ILF2, SLC4A11, TMIGD1, PAXX, KCTD5, PTPRZ1, MRPS26, OTX1, ATP4B, MED16, ZDHHC24, SZT2, TTLL5, CCND2, JAZF1, C7orf57, WDR27, UBXN7, GMEB2, FARS2, ARHGEF12, RAB32, MYCBP2, COL23A1, KLC3, NFE2L3, CEP89, ADGRB1, CDKAL1, TNFRSF13B, RBM26, CDKN1B, EEFSEC, ARHGAP19, PSMD14, CLDND2, HCRT, SKIC2, OPLAH, CYP4F12, OR2L13, KIF6, CLPB, KHDC4, NEURL3, CCDC61, TLE5, GDF10, MRPL20, SLC35F2, POU5F1, SHANK3, DHX58, NUP93, TTC27, CEP72, SELENOI, ROR2, DYNC1H1, TBKBP1, TBC1D24, TCF25, RNF40, PDGFC, PRSS50, HRNR, NUBPL, KCTD1, ZNF521, VWA5B1, CHCHD3, TTC4, ZC3H18, CHN2, AQP8, PSMC3, EXOC3L1, HSD17B8, C1QL2, MAFK, GGNBP2, CBY3, FHAD1, NAB2, MACROD1, ACTL9, EPB41L3, UAP1L1, PLEKHF1, EBF2, SCAMP4, CALHM3, GAS7, TEPSIN, PAQR9, ICA1L, SCN4A, LRGUK, RNFT1, INTS10, MYH3, UQCR11, ZNF668, RAI1, SLC16A12, EPHA1, ALPI, ECEL1, UBE2V2, PTTG1IP, QRFPR, CACNA1E, SYNGAP1, EPHB3, TADA2B, TAF4B, HSPB7, MBD3L1, BAIAP2L2, PRDX6, DRGX, FSTL3, POLR2A, KLF3, PLCL2, KMT5C, ARRDC5, HCN1, KDM4B, ELL, PRRT3, CAPZA2, EXD3, NOS2, H1-6, TPCN2, GJC2, BRAF, AMFR, SDHAF1, ZNF777, POU3F1, MRM3, FAAP20, OAS3, LMBRD1, SHKBP1, PRPF18, SLC17A1, KANSL1, APOC3, LSM7, ESPNL, TMEM175, NUCB2, NLRP4, THRAP3, UNKL, ATOSA, DENND5A, KCNA2, LYSMD4, KCNT1, SYNE3, SSC5D, FBXL18, HS6ST3, DNAJC17, PTCH2, SIM1, NECAB1, RHPN2, YJEFN3, FAM53B, ANKLE2, GMDS, FAM8A1, SLC2A4, PTGR3, NUDT18, CTNNBL1, SCRT1, DLGAP2, CCDC40, HID1, GABRG3, GHR, PIK3C2B, LY6G5C, CEBPE, USP43, IL7, PHF20, RAB31, KXD1, TEX38, COMMD1, ASIC2, MRPS27, LTBP1, NEK7, WRAP73, MR1, ZNF526, XIRP1, NACC2, AACS, IGF1R, RASA2, FGF14, PRDM13, ANXA4, EHD1, CCDC88B, APOLD1, HOXA9, MTG1, LDLRAP1, MICAL2, METTL16, CDH4, DHX33, ASPNAT, DAB2IP, NEU1, ANO10, RPS6KA2, OR6K2, CEP152, SSBP2, XTBD1, CLRN3, NUDT13, NR1H2, PLCH2, STK3, FGF10, ULK1, ZBTB12, SLC14A2, MAP1S, NOTCH3, GNB1, CACNA1S, HOXB13, SCFD2, ATG2A, RFT1, RPRD2, SCAF11, METTL3, COX4I1, SALL4, TRRAP, RAB5B, SFSWAP, ARMC7, SPON1, NUDT19, NDUFS8, ARPP19, TOLLIP, WDR88, CNIH4, PPM1K, STARD10, SBSPON, GRPEL2, VTCN1, HERC2, HOMER1, EMP1, WFIKKN2, DBR1, NGB, ENO1, HOXD9, PRR18, DEDD2, GALNT8, NECTIN4, ZCCHC24, POU2F1, MVB12B, LPCAT1, TMEM63B, PRXL2A, SGMS1, LHX8, KLHL29, TRIM11, ZNF773, RRP7A, KIF5C, CCNJL, SIX3, TRIM71, IFNGR2, NDUFS6, RSPO3, FAM135B, HMGN4, MYO5B, CHD6, HLA-DPB1, RIMBP2, CD81, CACNG4, L3MBTL2, DDAH2, GDPD5, REXO1, PIK3R2, RAB3GAP1, SURF1, PINX1, LHFPL3, ALX4, AGXT2, ZNHIT1, MTSS1, IFT140, CEP295, OPN3, FOXK2, BBS12, GMCL1, SLC30A8, BRPF3, BCAS2, FAT1, KANK4, ZNF117, SIRT7, TBC1D8, PRKAR2B, FBF1, GNA15, CDON, IGF2BP3, SV2C, AHNAK, NLGN2, THSD4, APEH, TMEM185B, MICALL2, SAFB2, LZTS2, LINGO3, ZNF551, PRM1, TMEM260, HERC1, TOM1L1, ANKRD11, FAF1, GBX1, TULP1, PLXNA2, TBCD, EIPR1, NOM1, DDX39A, ADGRD1, BST2, FRMD4B, INPPL1, PLA2G4D, ARHGAP1, SDR42E1, UBALD2, PIP5K1C, ALDH3B1, CNPY1, EPC2, PRRC2C, OR7A10, TOP2A, PANK4, FAR1, SBNO2, EGFL8, COL1A2, PLEKHG3, ZKSCAN4, PM20D1, SGTB, OCA2, TRIM26, S100A5, RNF130, LAMC3, CPN1, RETN, CPNE9, RTF1, FRY, CTSS, WSCD1, ECE1, FARSA, ZNF10, IL20RB, LYPLA2, RALBP1, ZC3H13, ARL8A, NRN1, OR12D2, EOGT, CEP104, TSC22D4, NCLN, TTBK1, HIP1, PPP2R5A, NOL4, PEX11G, ANKRD45, TXNL4A, KIFC1, ZNF311, CDC37, ECHS1, XPO6, C12orf76, PDE6A, ALDH9A1, BLM, TFAP2E, ELP6, KLF13, GSX2, CDK6, SNX31, TFAP2A, RRP36, FCHSD1, SPEN, HSPA1B, ASPSCR1, RASIP1, SURF4, PDGFRA, ZC3H7B, GARIN4, KPNA6, DOCK6, BHLHE22, FAM20A, ANKS3, RABL3, ZIC5, RNF126, BCAR3, RAX2, TM4SF19, HSPA1L, SLC39A9, MDH2, KANSL1L, SH3GL1, DNER, SNX29, SNX4, ZNF500, PSMB1, MRPS24, EMID1, COQ8A, MRC2, DAPK2, CELSR3, KLK14, ATPSCKMT, ZNF622, RXFP3, MAP1B, PITX1, NUP160, VPS4A, KCNAB3, PRXL2B, EPHA4, MTCL3, SKIDA1, CORO7, TRAP1, IL19, TAOK3, GPD1, NUB1, NDUFAF4, SNX9, ORAI3, CELF5, ERCC4, FBRSL1, TMED3, LRCH3, IKBKB, TMEM150B, GSTA5, SPATA2L, RAD18, SLC7A1, ARHGAP23, CACNG8, SCAND3, KIAA1671, LAMB4, VAMP2, RPL30, TMEM132D, C6orf62, OXSR1, PPP1R10, GUCY1A2, HOXB2, SLFN5, ZNF416, RHEB, SH2B3, MON1B, LYL1, OPCML, DCAF1, ANP32B, GNA12, TSPAN31, GAK, ZNF749, SELENOO, PASK, MPO, TMEM150C, PIEZO1, EFHC1, RNF220, ARL3, ERO1A, ARHGAP40, PPM1J, TIAM1, SMYD3, CYP27A1, STK32C, CAPS2, MYO3A, CBX2, RAD54B, ADARB2, TUBGCP6, RFX1, TEX12, COL14A1, PCOLCE2, PYGB, SEMA3G, UVSSA, SHCBP1, VPS52, AXIN2, ACACB, JAKMIP3, CYFIP1, CCR8, HSPG2, ERI3, LIPE, CCNL1, NDNF, TAL2, EXOC4, NUP85, C5orf52, AEBP1, MIEF1, FOXJ1, KIF19, SRRM3, RFLNA, PANX3, AHRR, PABPN1, MDC1, SNRNP27, C1QTNF8, STRAP, ENGASE, ZER1, VAC14, ABHD5, ETV5, ABTB2, MYC, SHE, DLST, CPNE8, LRP1, PSMA7, COPG2, C3orf70, ZFYVE28, ZSWIM8, WASHC5, LZTS1, RRP15, NAV2, TRMT61A, CLK3, KNDC1, ADAMTSL1, UTS2B, ARFGEF3, RCN3, PHGR1, SUSD2, FOXJ3, STAB2, RTP3, MPHOSPH9, KLF12, PDCD5, RCBTB1, HIVEP1, SLC66A3, RANGAP1, CYTH3, RLN3, KLF11, CAPN15, A4GALT, INTS11, UBTD2, RPIA, NAA30, ADCY3, GULP1, CHD3, CREB3L2, RHOB, RNF25, KAT6B, FAM174A, NOTCH4, C4orf36, DENND1C, MAPK1, SEL1L, SWSAP1, LRP5, CCDC69, MRPS31, SERTAD1, SUCLG2, DHRS13, EPC1, PTDSS2, TLNRD1, CD6, CMIP, PIH1D1, UBR4, BCL6B, VAMP4, MSL1, TOX, NPAS4, NSMCE2, THAP3, POM121C, OBI1, BBS1, SEMA4F, PHIP, MSX2, MT1F, EHD4, COPS7B, RCBTB2, NMRK2, TIMM9, OR2T33, TRAF7, PSMD11, LRRN1, MYLIP, RFXAP, TAF1L, UBR2, CDK19, ACSL5, FUCA1, KRT77, GALNS, CPEB3, XKR5, QTRT1, ZNF264, GALNTL6, EVX2, ZNF236, RNF181, NFKBID, TF, WDR90
